Paper: PMC12110831
Gene lists read by software from the paper's tables and supplementary files (Rummagene). Names were converted to human gene symbols, whatever the organism studied; row order is not kept.

Column: genes-16-00554.nxml-Table_3-Gene_Region
Genes (13): MT-ATP6, MT-ATP8, MT-CO1, MT-CO2, MT-CO3, MT-CYB, MT-ND1, MT-ND2, MT-ND3, MT-ND4, MT-ND4L, MT-ND5, MT-ND6
